Paper: PMC7074930
Gene lists read by software from the paper's tables and supplementary files (Rummagene). Names were converted to human gene symbols, whatever the organism studied; row order is not kept.

Column: nanomaterials-10-00185.nxml--P-site
Genes (14): NDRG1, CTTN, CARHSP1, AKAP1, ERF, PTGES3, RB1, FLNA, ENSA, VIM, MISP, PIK3C2A, KIF4A, HSPB1
